Paper: PMC12175377
Gene lists read by software from the paper's tables and supplementary files (Rummagene). Names were converted to human gene symbols, whatever the organism studied; row order is not kept.

Column: 13098_2025_1776_MOESM2_ESM.xlsx-Supplementary_Table_1-Supplementary_Table_1_variants_used_for_computing_T1D_GRS1
Genes (17): CLEC16A, CTLA4, IL27, IL2RA, CTSH, RNLS, COBL, CD226, IL10, PTPN2, CENPW, BACH2, PTPN22, IFIH1, ERBB3, IL2, INS

Column: 13098_2025_1776_MOESM2_ESM.xlsx-Supplementary_Table_2-Supplementary_Table_2_variants_used_for_computing_T1D_GRS2; 13098_2025_1776_MOESM2_ESM.xlsx-Supplementary_Table_3-Supplementary_Table_3_variants_used_for_computing_T1D_GRS2
Genes (26): PTPN22, ATXN2, RASGRP1, ADAD1, PRKD2, CENPW, CLEC16A, RNLS, INS, SGF29, ERBB3, GLIS3, IL2RA, IL19, TAGAP, CTSH, CTLA4, TYK2, C1QTNF6, BACH2, RBM17, HORMAD2, CD226, PTPN2, ZNF740, SIRPG
